Paper: PMC12508063
Source: Rummagene, which extracts columns of genes from supplementary tables. Genes are given as human symbols even where the study used another organism, and not in the table's order.

Column: 41598_2025_20254_MOESM2_ESM.xlsx-Table_S8-Table_S8_Summary_of_statistics_for_Cuprizone_IHC
Genes (5): GFAP, MBP, MOG, PTPRC, RB1CC1

Column: 41598_2025_20254_MOESM2_ESM.xlsx-Table_S11-Table_S11_Summary_of_statistics_for_retina_and_optic_nerve_IHC
Genes (6): GFAP, MBP, NEFM, PTPRC, RB1CC1, SARM1
